Paper: PMC11488679
Source: Rummagene, which extracts columns of genes from supplementary tables. Genes are given as human symbols even where the study used another organism, and not in the table's order.

Column: SC-015-D4SC05781C-s001.pdf-2-Sn; SC-015-D4SC05781C-s001.pdf-4-Sn
Genes (19): RPS20, RPS21, RPS19, RPS26, RPS28, RPS23, RPS17, RPS29, RPS27, RPS18, RPS25, RPS5, HTR1E, FAU, RPS24, RPS16, RPS13, PSMD1, RPS15
